Gene lists read by software from the paper's tables and supplementary files (Rummagene). Names were converted to human gene symbols, whatever the organism studied; row order is not kept.

Genes (37): ABCC3, ASNS, BEX2, BEX5, BHLHE41, CCL22, CEMIP, CGA, CPEB1, CRISP3, DDIT4, DHRS3, ENTPD1, FAR2, FRY, FXYD5, HOXB3, HRK, ITGB6, LOXL2, NTN4, PGM5, PLAC1, PRPH, PSG5, RAB3IL1, RASD1, RASGEF1A, RHCG, SLC43A1, SLC7A5, SPRY1, SYNE3, TGFBI, TIMP3, ULBP1, VEGFA
Column: NIHMS1821833-supplement-Supplementary_Material.pdf-53-SH2D5
Caption: values < 0.05. Differentially expressed genes in MDA-231 and MCF7 cells are listed in **Supplementary Tables S1**

Genes (38): ADM2, AHRR, ALDH1L2, AMER2, BDKRB2, BEST1, BTN3A3, CEACAM1, CHAC1, CIMAP3, CLDN1, CLGN, COXFA4L2, CP, CYP1A1, DDIT3, ERC2, GDF15, GPNMB, HSD17B14, IFNL1, INHBE, KCP, KLHDC7B, LOX, MAP1B, NCR3LG1, NOS3, NUPR1, PSG4, PSG9, RENBP, RRAGD, SLC7A11, STEAP1, STRA6, TGM2, TMEM45B
Column: NIHMS1821833-supplement-Supplementary_Material.pdf-54-FAM129A
Caption: values < 0.05. Differentially expressed genes in MDA-231 and MCF7 cells are listed in **Supplementary Tables S1**

Genes (41): ABCA1, ABCG1, ABTB2, ACACB, ACTG1, ACTN4, ADAM19, ADAMTS15, ADCY3, ADORA2A, ADRA1B, ADRB2, AHNAK2, AK5, AKAP12, ALOXE3, ALPP, AMPD3, ANG, ANGPTL2, ANK2, ANKLE1, ANKRD10, ANKRD30B, AOC2, APAF1, APLN, APLP1, AQP3, AQP5, ARC, ARHGAP33, ARHGDIB, ARHGEF26, ARMC9, ARVCF, ASB9, ASIC1, ASIC3, ASRGL1, ATAD5
Column: NIHMS1821833-supplement-Supplementary_Material.pdf-55-Unique_to
Caption: values < 0.05. Differentially expressed genes in MDA-231 and MCF7 cells are listed in **Supplementary Tables S1**

Genes (35): ANG, ASAH1, ASNS, ATF3, BRI3, CHN2, CLCN7, CTSS, CYP1A1, FHIT, FLCN, FMNL2, FNIP2, GADD45A, GPCPD1, GTPBP2, MAP3K10, MCOLN3, METTL27, MYL5, NEU1, NEURL2, PSAP, RABAC1, RASEF, RBCK1, RGS17, RHOQ, RND3, RRAGD, STEAP1, STX3, TMEM45A, VAT1, WARS1
Column: NIHMS1821833-supplement-Supplementary_Material.pdf-55-Common_up
Caption: values < 0.05. Differentially expressed genes in MDA-231 and MCF7 cells are listed in **Supplementary Tables S1**

Genes (41): ACOX2, ANK1, APLN, BRIP1, CCNE2, CDCA7, CDK1, CHAF1B, CLSPN, DNA2, DSCC1, E2F2, E2F8, ELFN2, ESCO2, EXO1, FAM111B, GINS2, HELLS, IL11, LIG1, MCM10, MYBL2, NEURL1B, PDE8B, POLE2, RAB37, RAD54L, RIBC2, RIMS2, RRM2, SORCS2, SPC24, TCF19, TNFRSF11B, TNFSF10, TP73, TYMS, UHRF1, WDR76, ZNF488
Column: NIHMS1821833-supplement-Supplementary_Material.pdf-55-Common_down
Caption: values < 0.05. Differentially expressed genes in MDA-231 and MCF7 cells are listed in **Supplementary Tables S1**

Genes (40): A2ML1, AARS1, ABCA3, ABCC3, ABLIM1, ABLIM3, ACBD7, ACE2, ACP3, ACSBG1, ACSL1, ACSS1, ADA, ADAMTS9, ADCY5, ADI1, ADRA2C, AGA, AGR2, AGTPBP1, AHRR, AKR1A1, ALCAM, ALDH1A3, ALDH1L2, ALDH4A1, AMDHD2, AMH, AMIGO3, ANGPTL4, ANKRD27, ANO6, APBB2, APOD, APOE, ARF4, ARHGAP11A, ARHGEF10, ARL14, ARL8A
Column: NIHMS1821833-supplement-Supplementary_Material.pdf-55-Unique_to_1
Caption: values < 0.05. Differentially expressed genes in MDA-231 and MCF7 cells are listed in **Supplementary Tables S1**

Genes (42): ADGRB2, ADIRF, APMAP, ARMH4, ATP6V0A1, ATP6V0A4, ATP6V0D2, ATP9A, B4GALNT4, BACH1, BATF, BATF2, BBS12, BEST3, BEX1, BHLHA15, BIRC3, BLVRB, BMP4, BMPER, BRCA2, BRI3BP, BTBD19, C16orf46, C17orf100, C18orf54, C1RL, C1orf21, C1orf54, CBARP, CCDC190, CCDC9B, CLHC1, FIRRM, HID1, MYRF, NATD1, QTGAL, RRM2, SPRING1, TANGO2, THEMIS2
Column: NIHMS1821833-supplement-Supplementary_Material.pdf-56-ATP2B1
Caption: values < 0.05. Differentially expressed genes in MDA-231 and MCF7 cells are listed in **Supplementary Tables S1**

Genes (36): ANK2, BTG1, CDK5R2, CLDN1, CTNS, CYSTM1, GABARAPL1, GEM, GFPT1, GNPDA1, HS1BP3, INPP4B, JMY, KDR, KLF15, KLF6, LHFPL2, LOX, MAP1LC3B, MXI1, MYC, PDE4DIP, RPS27, RRAGC, SAMD12, SELENOM, SIK1, SLC38A7, SLC6A9, SPIRE1, TAF1D, THBS3, THEMIS2, TMEM150A, ZFP36L1, ZNG1F
Column: NIHMS1821833-supplement-Supplementary_Material.pdf-56-GDPD1
Caption: values < 0.05. Differentially expressed genes in MDA-231 and MCF7 cells are listed in **Supplementary Tables S1**

Genes (42): APOBEC3B, ASF1B, ATAD2, ATAD5, C21orf58, CAV1, CBX5, CCN2, CDC45, CDKN2C, COL17A1, DTL, E2F1, FANCA, GINS4, HPSE, IGFBP7, KIF18B, KLHL4, LMNB1, MCM2, MCM3, MCM4, MCM6, MNS1, NEIL3, NUSAP1, ORC1, PCDH7, PCLAF, PKMYT1, POLA2, POLE, RAD51AP1, S100A3, SLC38A4, SPC25, TICRR, TMEM163, TOP2A, ZNF367, ZWINT
Column: NIHMS1821833-supplement-Supplementary_Material.pdf-56-CFP
Caption: values < 0.05. Differentially expressed genes in MDA-231 and MCF7 cells are listed in **Supplementary Tables S1**

Genes (43): ADPRM, ASCL1, ASPH, ATF4, ATF5, ATP2C2, ATP6V0E2, ATP8A2, ATP8B2, ATRIP, B2M, BAHCC1, BAMBI, BARX2, BCAS3, BCL6, BDKRB2, BEST1, BEX4, BEX5, BHLHE41, BMERB1, BMP5, BNIP3, BNIP3L, BOD1, BRCA1, BRD8, BTG2, BTN3A1, BTN3A3, BUB1, C12orf60, C14orf132, DDIAS, FAM222A, KNSTRN, NCR3LG1, PARPBP, PLEKHS1, SYNE3, TEDC1, TMEM263
Column: NIHMS1821833-supplement-Supplementary_Material.pdf-56-ARSA
Caption: values < 0.05. Differentially expressed genes in MDA-231 and MCF7 cells are listed in **Supplementary Tables S1**

Genes (44): ADTRP, C4orf46, C5orf34, C7orf57, C9orf72, CA12, CA5B, CACFD1, CACNB1, CAMK4, CARD10, CASP4, CCBE1, CCDC15, CCDC34, CCDC85C, CCL2, CCND1, CD14, CD274, CD59, CD74, CDC26, CDCA7, CDCA7L, CDH24, CDK2AP2, CDK5R2, CDKN1A, CDKN3, CDT1, CEACAM19, CPED1, LSMEM1, LURAP1L, MTCL1, NMRK1, NREP, PIERCE1, PXDC1, SMIM14, TMEM268, ZGRF1, ZNG1F
Column: NIHMS1821833-supplement-Supplementary_Material.pdf-57-C3orf47
Caption: values < 0.05. Differentially expressed genes in MDA-231 and MCF7 cells are listed in **Supplementary Tables S1**

Genes (42): ADM2, BATF2, BBC3, BHLHE40, C9orf72, CBLB, CEBPB, CHAC1, CXCL8, CYP1B1, DNAAF11, DNAJB9, ELMOD1, ERN1, FTL, GABRR2, HERPUD1, INHBE, IRAK2, KDM6B, KLF7, KLHL24, LSMEM1, MAP1LC3B2, NIBAN1, NPL, NR1D1, PLEKHF1, PLIN2, PSG9, QPCT, RAB3IL1, RGS16, RORA, RPS6KA2, SESN2, SLC38A6, TPP1, TTC21A, WIPI1, YPEL2, ZNF165
Column: NIHMS1821833-supplement-Supplementary_Material.pdf-57-RRAD
Caption: values < 0.05. Differentially expressed genes in MDA-231 and MCF7 cells are listed in **Supplementary Tables S1**

Genes (44): AFAP1L2, ANLN, ARHGDIB, BARD1, CCNA2, CCNF, CDC7, CDCA3, CDCA5, CDK2, CENPI, CENPU, CHAF1A, CLIC3, CPA4, DAAM2, DHFR, FANCG, FANCI, FEN1, GINS1, GRIK4, HMGB2, KIF11, KIFC1, MCM5, MKI67, NCAPH, NES, NMU, NRGN, PBK, PCNA, PIF1, PSMC3IP, RRM1, SACK1D, SH3TC2, TEDC2, TFF3, TMPO, TONSL, UBE2C, UNG
Column: NIHMS1821833-supplement-Supplementary_Material.pdf-57-TK1
Caption: values < 0.05. Differentially expressed genes in MDA-231 and MCF7 cells are listed in **Supplementary Tables S1**

Genes (43): ARHGEF39, C2CD4A, C3orf70, C5, CA11, CA2, CALCR, CALML5, CALU, CAMK2D, CAPN12, CAPN5, CARS1, CBS, CCDC137, CCDC154, CCDC88C, CCL22, CCNB1, CCNB1IP1, CCNB2, CCNG2, CCNI, CD55, CDC20, CDH26, CDK18, CDK20, CDK6, CDKN1C, CDSN, CDYL2, CEACAM1, CEBPG, CFAP90, CIART, CIMAP3, GLMP, HILPDA, SHFL, SLC35F6, SMIM29, VXN
Column: NIHMS1821833-supplement-Supplementary_Material.pdf-57-C19orf57
Caption: values < 0.05. Differentially expressed genes in MDA-231 and MCF7 cells are listed in **Supplementary Tables S1**

Genes (43): CELSR2, CENPM, CENPO, CENPQ, CEP78, CERT1, CFB, CFD, CFH, CFP, CGN, CGNL1, CHEK1, CHMP4C, CHN2, CHRDL1, CHRNA5, CHST7, CHTF18, CIITA, CKAP2L, CLDN15, CLDN2, CLEC3B, CLIC5, CMKLR1, CNN3, CNNM2, CNST, COL12A1, COL13A1, COL17A1, COL18A1, COL1A1, COL4A1, COL4A2, COL4A5, COL5A1, COL6A3, COL8A1, COX7B2, CPA4, CPEB2
Column: NIHMS1821833-supplement-Supplementary_Material.pdf-58-CELF6
Caption: values < 0.05. Differentially expressed genes in MDA-231 and MCF7 cells are listed in **Supplementary Tables S1**

Genes (39): ASS1, BEX1, BEX2, BIRC3, BMF, CPNE7, CREBRF, CXCL2, CXCL3, DDIT3, DUSP10, FBXO32, FTH1, GDF15, GOLGA7B, H2BC15, HDAC9, HMOX1, ICAM1, IL2RG, IL6R, LAMP3, NAMPT, NCF2, NR3C2, PARM1, PATL2, PAX8, PI3, PSG4, PTPRH, SEL1L3, SLC3A2, SLC7A11, SQSTM1, TCP11L2, TNFSF15, TRIB3, UPP1
Column: NIHMS1821833-supplement-Supplementary_Material.pdf-58-ANKRD30B
Caption: values < 0.05. Differentially expressed genes in MDA-231 and MCF7 cells are listed in **Supplementary Tables S1**

Genes (43): ASPM, CCDC15, CDC25A, CDC25C, CDCA2, CENPK, CIP2A, CIT, CYTH4, DEPDC1B, DLGAP5, ERCC6L, ESPL1, FBXO5, H4C3, HJURP, HMGB3, INCENP, KIF20A, KIF22, KNL1, LOXL4, MASTL, MMS22L, NCAPG, NCAPG2, NDC80, NUF2, PLK4, PLSCR4, PRC1, RAMP1, RBL1, RECQL4, RTKN2, SHCBP1, SMC4, SUSD2, TMT1A, TUBA1B, XRCC2, XRCC3, ZNF385B
Column: NIHMS1821833-supplement-Supplementary_Material.pdf-58-BLM
Caption: values < 0.05. Differentially expressed genes in MDA-231 and MCF7 cells are listed in **Supplementary Tables S1**

Genes (44): CENPE, CENPL, CENPN, CEP290, CERCAM, CERS4, CGA, CGREF1, CHCHD10, CHST8, CLCN5, CLCN6, CLEC3A, CLGN, CLIP2, CLIP3, CLSTN3, CNNM1, CNPY2, CNTNAP1, COG3, COG5, COG6, COL3A1, COL5A2, COL9A2, CORO1A, CORO2A, CP, CPEB1, CPEB4, CRABP1, CRAT, CRISP3, CRTAP, CSF1, CTC1, CTIF, CTSA, CTSH, CTSL, CUTA, CXCR4, MIA2
Column: NIHMS1821833-supplement-Supplementary_Material.pdf-58-CELF5
Caption: values < 0.05. Differentially expressed genes in MDA-231 and MCF7 cells are listed in **Supplementary Tables S1**

Genes (42): CCN2, CRIM1, CRISPLD1, CRISPLD2, CSPG5, CST7, CTDSPL, CTH, CTNNAL1, CTNNBIP1, CTNS, CTSC, CTSO, CTSS, CTSV, CXCL16, CXCL2, CXCL3, CYLD, CYP24A1, CYTH4, DAAM2, DEF6, DEK, DENND2A, DGAT2, DHRS11, DHRS2, DIAPH3, DLL4, DMBT1, DNAJB2, DNAJC22, DNAJC9, DNER, DNMBP, DNMT1, DOCK2, DOCK9, DONSON, DPF3, DPP4
Column: NIHMS1821833-supplement-Supplementary_Material.pdf-59-CPEB3
Caption: values < 0.05. Differentially expressed genes in MDA-231 and MCF7 cells are listed in **Supplementary Tables S1**

Genes (8): AKR1C1, C1orf54, GPNMB, HSPA6, KCP, LCN2, NUPR1, PLA2G4C
Column: NIHMS1821833-supplement-Supplementary_Material.pdf-59-SULT1C2
Caption: values < 0.05. Differentially expressed genes in MDA-231 and MCF7 cells are listed in **Supplementary Tables S1**

Genes (44): AURKB, BIRC5, BUB1B, C18orf54, CDC6, CDCA8, CENPW, CFAP119, DPF1, ECT2, GMNN, GPER1, GTSE1, H2AC20, H2AX, H3C10, HMGB1, KIF20B, KIF2C, KIF4A, KIF4B, KRT8, LEF1, MAD2L1, MCM7, MELK, MYRF, OIP5, PHF19, PKN3, PLK1, POLQ, RACGAP1, RAD51, RAD54B, RNASEH2A, SECTM1, SKA3, SMC2, SPAG5, SPIN4, TPX2, TRAIP, TTK
Column: NIHMS1821833-supplement-Supplementary_Material.pdf-59-SNORD88B
Caption: values < 0.05. Differentially expressed genes in MDA-231 and MCF7 cells are listed in **Supplementary Tables S1**

Genes (44): ABHD17B, CYP4F22, DBF4B, DBP, DCLK1, DDIT4, DENND3, DHRS3, DLL1, DMKN, DMRTA1, DNAJA1, DNAJC10, DNAJC4, DNMT3B, DOK3, DOK4, DOP1B, DPP7, DUS4L, E2F5, E2F7, ECE2, EIF1, EIF2AK3, EIF2D, EIF4A2, EIF4EBP1, ELF3, ELF5, ELOVL2, EML2, ENO2, ENPP5, ENTPD1, ENTPD6, EPAS1, EPPK1, ERC2, ERGIC1, ERO1A, ERP29, EXO5, EXT1
Column: NIHMS1821833-supplement-Supplementary_Material.pdf-59-CYFIP2
Caption: values < 0.05. Differentially expressed genes in MDA-231 and MCF7 cells are listed in **Supplementary Tables S1**

Genes (42): DSN1, DUSP10, DUSP8, DYRK1B, DYRK3, DYSF, ECE1, EDN2, EEIG1, EFEMP1, EFNB2, EGLN3, EID3, ELFN2, ELMOD1, EME1, ENC1, ENDOD1, ENTPD7, ENTREP1, EPHB3, EPOR, ERN1, ERO1B, EZH2, F2R, F3, FAM111A, FAM167A, FANCB, FANCD2, FANCL, FAT4, FBN1, FBP1, FBXO32, FBXO43, FERMT3, OTULINL, RUMY4, TENT5C, TOGARAM2
Column: NIHMS1821833-supplement-Supplementary_Material.pdf-60-DPYSL2
Caption: values < 0.05. Differentially expressed genes in MDA-231 and MCF7 cells are listed in **Supplementary Tables S1**

Genes (42): BRINP2, BRINP3, FAM162A, FAM171B, FAM174B, FAR2, FCGR2B, FGF13, FGF18, FGFR2, FGFR3, FGFR4, FIGNL1, FKBP10, FKBP4, FMNL3, FNDC3B, FNIP1, FOXM1, FOXN3, FRAS1, FRY, FUT4, FXYD5, FYN, GAA, GABBR1, GABRP, GADD45G, GALNT3, GALNT7, GDNF, GEN1, GINS3, GJA1, GJB3, GLA, GLB1, GM2A, GNS, PIMREG, TENT5B
Column: NIHMS1821833-supplement-Supplementary_Material.pdf-60-FAM123A
Caption: values < 0.05. Differentially expressed genes in MDA-231 and MCF7 cells are listed in **Supplementary Tables S1**

Genes (38): ADGRF1, ADGRF4, ADGRF5, FHIT, FICD, FITM2, FKBP5, FLG, FOLR1, FOXO4, FPR1, FZD1, FZD8, G0S2, GAB2, GABRR2, GALNT10, GALNT2, GAS2L1, GAS6, GBP1, GCKR, GCNT1, GCOM1, GDPD1, GEM, GFAP, GGCX, GGH, GK, GLRX, GMFG, GOLGA7B, GPC1, GPC6, GPR108, GPR137C, GPR153
Column: NIHMS1821833-supplement-Supplementary_Material.pdf-61-FGF1
Caption: values < 0.05. Differentially expressed genes in MDA-231 and MCF7 cells are listed in **Supplementary Tables S1**

Genes (41): ADGRG1, GOLGA3, GOLGA5, GOLM1, GPR37L1, GPT2, GPX8, GRB10, GRN, GULP1, H1-2, H2AJ, H2BC11, H3C4, H3C8, HEXA, HEXB, HGFAC, HINT3, HK2, HLA-B, HLA-C, HMGXB3, HMMR, HNRNPM, HOXB3, HOXB9, HR, HRK, HS3ST3A1, HSD17B11, HSD17B14, HSP90AA1, HSPA13, HSPA2, IARS1, IDUA, IFI30, IFI6, IFIT1, IFIT2
Column: NIHMS1821833-supplement-Supplementary_Material.pdf-61-GOLGA2
Caption: values < 0.05. Differentially expressed genes in MDA-231 and MCF7 cells are listed in **Supplementary Tables S1**

Genes (41): GPR68, GPRC5A, GRAMD1C, GRIK4, GSDMB, GSTO1, GUCA1B, GYPC, H2AZ2, H2BC15, HAS2, HASPIN, HAUS1, HAUS5, HAUS8, HBP1, HDAC5, HDAC9, HEG1, HES1, HIRIP3, HIVEP1, HKDC1, HLA-DMB, HLA-DPA1, HLA-DPB1, HLA-DRA, HLA-DRB1, HLA-DRB5, HLTF, HMGN2, HMGN5, HMOX1, HOXD1, HPSE, HS6ST1, HS6ST3, HSPA1A, HSPA1B, HSPA5, HSPA6
Column: NIHMS1821833-supplement-Supplementary_Material.pdf-62-GPR35
Caption: values < 0.05. Differentially expressed genes in MDA-231 and MCF7 cells are listed in **Supplementary Tables S1**

Genes (44): ARFGEF3, CEMIP, CRACD, DENND11, IFNL1, IGDCC3, IGF2R, IGFBP6, IRF1, IRF2BP2, IRF9, IRX5, ISOC1, ITGA2B, ITGB6, JDP2, JUN, KALRN, KCNK15, KCNK2, KCTD7, KDELR3, KIAA0513, KIF14, KIF1A, KIF26A, KIT, KLF11, KLHDC7B, KLHL13, KLHL5, KLK11, KLK12, KLK6, KLK8, KLRG2, KPNA2, KRT13, KRT16, LAMA3, LAMP1, LARP6, LCMT2, ZSWIM8
Column: NIHMS1821833-supplement-Supplementary_Material.pdf-62-IFRD1
Caption: values < 0.05. Differentially expressed genes in MDA-231 and MCF7 cells are listed in **Supplementary Tables S1**

Genes (44): ANOS1, CXCL8, HSPBAP1, HSPG2, HTRA1, HYOU1, ICAM4, ICAM5, ICMT, ID1, ID3, IDH2, IER3, IFFO2, IFITM10, IGDCC4, IGFBP4, IGFBP7, IL11, IL1A, IL23A, IL24, IL2RG, IL32, ILDR2, INHBB, IQCK, IRAK2, IRF5, ITGA10, ITGB2, ITGB4, ITGBL1, ITPKC, IZUMO4, JPH2, JUNB, KANK2, KCNAB2, KCNK1, KCNN4, KCTD12, KDM7A, POGLUT3
Column: NIHMS1821833-supplement-Supplementary_Material.pdf-63-HSPB8
Caption: values < 0.05. Differentially expressed genes in MDA-231 and MCF7 cells are listed in **Supplementary Tables S1**

Genes (32): CARMIL3, CGAS, LETMD1, LGALS3BP, LIMA1, LITAF, LMAN1L, LONP1, LOXL2, LRG1, LRP1, LRP2, LRR1, LTBR, LXN, LY6G6C, MACC1, MAFB, MAFF, MAFG, MAGEH1, MANBA, MAOB, MAP1B, MAP2, MAP3K12, MBNL2, MBOAT1, MDK, MEF2D, MFGE8, P3H1
Column: NIHMS1821833-supplement-Supplementary_Material.pdf-63-LDHD
Caption: values < 0.05. Differentially expressed genes in MDA-231 and MCF7 cells are listed in **Supplementary Tables S1**

Genes (34): AP5Z1, ATOSB, KIF15, KIF23, KISS1, KLF13, KLF15, KLF4, KLF7, KLHL21, KNTC1, KRT7, KRT8, KRT80, KRT81, KRT86, KYNU, LACC1, LAMA1, LAMA5, LAMB1, LAMC2, LAMP3, LAPTM5, LEF1, LFNG, LGALS12, LGR4, LIMCH1, LMF1, LMF2, LMNB2, MINAR1, P3H2
Column: NIHMS1821833-supplement-Supplementary_Material.pdf-64-KDR
Caption: values < 0.05. Differentially expressed genes in MDA-231 and MCF7 cells are listed in **Supplementary Tables S1**

Genes (38): COXFA4L2, MGP, MID1IP1, MIS18A, MKNK2, MMEL1, MMP16, MNT, MPP7, MSMB, MTHFD2, MUC1, MUC16, MUC5B, MYO15B, MYO18A, MYO1B, NADK2, NAT1, NBEA, NBPF1, NCOA5, NDRG1, NEDD9, NEK2, NFE2L1, NFKBIL1, NOS3, NPC2, NPNT, NRP1, NTN4, NTRK2, NUAK2, NUCB2, NXPH3, OAS1, OLFM1
Column: NIHMS1821833-supplement-Supplementary_Material.pdf-64-MGAT3
Caption: values < 0.05. Differentially expressed genes in MDA-231 and MCF7 cells are listed in **Supplementary Tables S1**

Genes (44): OPTN, ORAI2, ORC6, OSBPL1A, P2RX2, P4HA1, P4HA2, PABPC1L, PABPC3, PAM, PARP10, PARP8, PBXIP1, PCDH10, PCDH9, PCK2, PCSK1N, PDK1, PER1, PFKFB2, PFKFB3, PFKFB4, PGM1, PGM2L1, PGM5, PHF21A, PHGDH, PIGL, PIK3C2A, PIM3, PIP5K1B, PKN1, PKP1, PLAC1, PLAT, PLBD2, PLD1, PLD3, PLD6, PLEKHH2, PLIN4, PLIN5, PLOD3, PLXNA4
Column: NIHMS1821833-supplement-Supplementary_Material.pdf-65-OLFM2
Caption: values < 0.05. Differentially expressed genes in MDA-231 and MCF7 cells are listed in **Supplementary Tables S1**

Genes (36): DNAAF11, LRRCC1, LTBP2, LY96, LYG1, LYPD6, LYPD6B, LZTFL1, MAMDC2, MAMLD1, MAP1LC3B2, MAP2K6, MAP3K10, MARCHF4, MARCKSL1, MATN2, MB, MBNL3, MCM8, MEST, METRNL, MGAT5B, MID2, MKX, MMP1, MMP10, MMP24, MMP3, MND1, MNS1, MOCOS, MORC4, MOSPD1, MPP2, MPP4, MRAS
Column: NIHMS1821833-supplement-Supplementary_Material.pdf-66-LRRC49
Caption: values < 0.05. Differentially expressed genes in MDA-231 and MCF7 cells are listed in **Supplementary Tables S1**

Genes (44): NECTIN1, PODNL1, PODXL, POLR2L, POLR3D, PPARGC1B, PPFIA4, PPIF, PPM1E, PPP1R10, PPP1R3E, PPT1, PRKCD, PRKCH, PRNP, PRPF3, PRPF40B, PRPH, PRSS8, PSG5, PTH1R, PTTG1, PTTG2, PYCR1, QPRT, QSOX1, RAB29, RAB32, RAB3A, RAB9A, RABGGTB, RAET1E, RAI14, RAP1GAP, RASD1, RASGEF1A, RASL11A, RCBTB1, RCN1, REG4, RELL2, RENBP, RET, RHCG
Column: NIHMS1821833-supplement-Supplementary_Material.pdf-66-PNPLA7
Caption: values < 0.05. Differentially expressed genes in MDA-231 and MCF7 cells are listed in **Supplementary Tables S1**

Genes (43): MRPL16, MSH2, MSH6, MT1X, MTBP, MTSS1, MUSK, MXD1, MXD3, MYBL1, MYH10, MYL5, MYLK, N4BP2, NANOS1, NAPEPLD, NAPSA, NASP, NAV2, NAV3, NCAPD2, NCAPD3, NCF2, NDP, NEGR1, NEIL3, NEURL2, NFIL3, NFKB2, NFKBIA, NGFR, NNMT, NOX5, NPL, NPTXR, NR1D1, NR2F1, NR3C2, NRK, NRM, NT5E, NTF3, SPACA6
Column: NIHMS1821833-supplement-Supplementary_Material.pdf-67-MRC2
Caption: values < 0.05. Differentially expressed genes in MDA-231 and MCF7 cells are listed in **Supplementary Tables S1**

Genes (43): MSMO1, RIMS3, RIN2, RIPK4, RLN2, RNF157, RNF41, RORC, RPL12, RPL14, RPL22L1, RPL23, RPL28, RPLP1, RPS12, RPS28, RRAS, RUNX2, S100A13, S100A14, SAMD15, SAMD4A, SAT1, SAT2, SC5D, SCIN, SCNN1B, SCPEP1, SCRN2, SEC24D, SELL, SEMA6C, SERINC5, SFN, SFPQ, SFXN2, SFXN3, SGK1, SGMS2, SGO1, SGO2, SGPP1, SH2D5
Column: NIHMS1821833-supplement-Supplementary_Material.pdf-67-RIMKLA
Caption: values < 0.05. Differentially expressed genes in MDA-231 and MCF7 cells are listed in **Supplementary Tables S1**

Genes (43): NUP85, OLFML2A, OSGIN1, OSR1, P2RX4, PABPC4L, PAFAH2, PAPPA, PAQR4, PAQR8, PARM1, PARP1, PASK, PATL2, PAX8, PBX1, PCSK9, PCYOX1L, PDE1C, PDE5A, PDE7B, PDE8B, PDGFRB, PDGFRL, PDLIM2, PDLIM3, PECR, PELI2, PI3, PIK3IP1, PITPNM3, PKIB, PKIG, PLAU, PLB1, PLCE1, PLEKHF1, PLEKHG4, PLEKHM1, PLSCR4, PLXNA1, PNPLA3, PNRC1
Column: NIHMS1821833-supplement-Supplementary_Material.pdf-68-NUP210
Caption: values < 0.05. Differentially expressed genes in MDA-231 and MCF7 cells are listed in **Supplementary Tables S1**

Genes (42): SHC2, SHH, SHISA2, SHMT2, SIRT2, SLC16A1, SLC16A7, SLC17A5, SLC22A5, SLC25A36, SLC29A2, SLC2A11, SLC37A3, SLC39A13, SLC43A1, SLC44A1, SLC4A7, SLC7A1, SLC7A5, SLC7A8, SLITRK6, SMAD3, SMTNL2, SNAPC3, SND1, SNRNP25, SOX9, SPAG9, SPART, SPNS1, SPTSSA, SRSF2, SSR4, ST3GAL1, ST3GAL4, ST3GAL5, STC2, STRA6, SUV39H1, SV2B, SYTL1, SYTL5
Column: NIHMS1821833-supplement-Supplementary_Material.pdf-68-SH3BGRL2
Caption: values < 0.05. Differentially expressed genes in MDA-231 and MCF7 cells are listed in **Supplementary Tables S1**

Genes (43): PLAAT4, POLD1, POLD3, POLE2, POLH, POU2F2, PPARGC1A, PPL, PPP1R15A, PRIM1, PRKCG, PRSS1, PRSS16, PRSS22, PRSS23, PRSS3, PRTFDC1, PSEN2, PSIP1, PSORS1C1, PSPN, PSRC1, PTGER4, PTGS1, PTGS2, PTK7, PTN, PTPRF, PTPRH, PTPRR, PTX3, PWWP2B, PXMP2, PYCARD, PYROXD2, QPCT, RAB17, RAD18, RAMP1, RANBP1, RARRES2, RASGRP3, RB1CC1
Column: NIHMS1821833-supplement-Supplementary_Material.pdf-69-POLA1
Caption: values < 0.05. Differentially expressed genes in MDA-231 and MCF7 cells are listed in **Supplementary Tables S1**

Genes (44): ALYREF, SKIC3, TACC3, TARBP1, TC2N, TCF7, TCHH, TESC, TEX14, TFPI, TH, THAP8, THBD, THRSP, THSD4, TIMM9, TIMP1, TIMP2, TLE4, TMC4, TMED3, TMEM123, TMEM14A, TMEM39A, TMEM45B, TMEM64, TMOD2, TMPRSS2, TMPRSS3, TMSB15A, TNNI2, TNS3, TOE1, TP53INP1, TRAK1, TRIM2, TRIM29, TSC22D3, TSKU, TSPAN1, TTC17, TTC3, TTC39B, TUBB4B
Column: NIHMS1821833-supplement-Supplementary_Material.pdf-69-TACC2
Caption: values < 0.05. Differentially expressed genes in MDA-231 and MCF7 cells are listed in **Supplementary Tables S1**

Genes (41): CPLANE2, RBMS2, RCCD1, RCSD1, REEP1, RELB, RFC2, RFC3, RFC4, RFC5, RGS16, RGS17, RGS7, RHOJ, RIBC2, RIMS2, RIPK2, RNASEK, RND1, ROR1, RPA1, RPS27, RRAD, RTKN2, RTP4, RUSC2, RWDD2A, S100A10, S100A2, S100A3, S100A4, S100A5, S100A6, S100P, SAA1, SAMD5, SARM1, SASS6, SCARA3, SCARF2, SNX29
Column: NIHMS1821833-supplement-Supplementary_Material.pdf-70-RBM14
Caption: values < 0.05. Differentially expressed genes in MDA-231 and MCF7 cells are listed in **Supplementary Tables S1**

Genes (41): CCN5, TUBE1, UAP1L1, UBE2L6, UGGT2, ULBP1, USP31, USP36, UST, VEGFA, VEGFB, VLDLR, VPS13C, VWDE, WDR17, WLS, WRAP53, WSB1, XKR9, XPOT, YARS1, YIF1A, YIPF2, YIPF5, ZBTB21, ZDHHC7, ZFAND1, ZKSCAN1, ZMAT3, ZNF100, ZNF25, ZNF277, ZNF292, ZNF358, ZNF449, ZNF451, ZNF467, ZNF581, ZNF75A, ZSCAN21, ZWILCH
Column: NIHMS1821833-supplement-Supplementary_Material.pdf-70-TUBBP5
Caption: values < 0.05. Differentially expressed genes in MDA-231 and MCF7 cells are listed in **Supplementary Tables S1**

Genes (44): CAVIN2, MNMIP1, PRAG1, SCG5, SCUBE3, SDC2, SDK1, SDR16C5, SEC11C, SECTM1, SELENOM, SEMA3D, SEMA4D, SEMA6B, SEMA7A, SERPINB9, SERPINE1, SERTAD4, SETDB2, SH3PXD2B, SH3TC2, SHMT1, SIGIRR, SIRT4, SIX2, SKA2, SKIL, SKP2, SLAMF7, SLC16A12, SLC16A13, SLC1A3, SLC1A7, SLC22A15, SLC22A31, SLC23A3, SLC25A1, SLC25A10, SLC25A45, SLC26A11, SLC2A3, SLC2A4RG, SLC31A2, SLC67A1
Column: NIHMS1821833-supplement-Supplementary_Material.pdf-71-SCARNA22
Caption: values < 0.05. Differentially expressed genes in MDA-231 and MCF7 cells are listed in **Supplementary Tables S1**

Genes (42): SLC37A2, SLC38A1, SLC38A4, SLC6A6, SLC9A8, SLCO4A1, SLFN13, SLFN5, SMAD6, SMAD7, SMCR8, SMOX, SMPDL3B, SNAI1, SNRPA, SOCS3, SOD2, SORBS2, SORCS2, SP140, SPDEF, SPHK1, SPINK1, SPINK4, SPNS2, SPOCD1, SPRY2, SRC, SREBF1, SRXN1, SSTR2, ST3GAL6, STIL, STMN3, SULT1C2, SUN3, SUSD3, SWT1, SYNE2, SYNPO, SYTL2, SYVN1
Column: NIHMS1821833-supplement-Supplementary_Material.pdf-72-SLC33A1
Caption: values < 0.05. Differentially expressed genes in MDA-231 and MCF7 cells are listed in **Supplementary Tables S1**

Genes (43): FAABTP, LDAF1, NDC1, TCEA3, TCP11L2, TFF1, TGFB2, TGIF1, TGOLN2, THBS1, TIPARP, TIPE1, TLR2, TM4SF19, TMC7, TMEM144, TMEM150C, TMEM163, TMEM165, TMEM171, TMEM178A, TMEM200B, TMEM229B, TMEM45A, TMSB15B, TNFAIP3, TNFRSF11B, TNFSF15, TNFSF18, TNS2, TNS4, TNXB, TOM1, TOPBP1, TP53I11, TPRA1, TPRG1L, TRAF1, TRAIP, TRERF1, TREX1, TRIB1, TRIM16
Column: NIHMS1821833-supplement-Supplementary_Material.pdf-73-TBKBP1
Caption: values < 0.05. Differentially expressed genes in MDA-231 and MCF7 cells are listed in **Supplementary Tables S1**

Genes (41): DYNC2I2, METTL27, TRIM63, TRIP13, TRPM4, TSPAN15, TSPAN9, TSSK6, TTC21A, TTC39A, TUBB, TUBB3, TXNRD1, TYMP, UBE2T, UBR7, UCP2, UGDH, ULK1, VAMP1, VAMP5, VIPR1, VPS8, VRK1, VSTM1, VWA1, WDHD1, WDR45, WDR81, WDSUB1, WNK4, WNT7B, WT1, ZBTB43, ZC3H12C, ZFAND2A, ZNF114, ZNF165, ZNF267, ZNF385B, ZNF391
Column: NIHMS1821833-supplement-Supplementary_Material.pdf-74-TRIM54
Caption: values < 0.05. Differentially expressed genes in MDA-231 and MCF7 cells are listed in **Supplementary Tables S1**

Genes (7): ZNF530, ZNF681, ZNF697, ZNF703, ZNF85, ZSCAN20, ZSWIM4
Column: NIHMS1821833-supplement-Supplementary_Material.pdf-75-ZNF488
Caption: values < 0.05. Differentially expressed genes in MDA-231 and MCF7 cells are listed in **Supplementary Tables S1**

Genes (18): AURKB, BRCA1, CCNB1, CCND1, CDC25A, CDC6, CDK1, E2F1, ESR1, FOXM1, GAPDH, MCM4, PLK1, RAD51, RRM1, SKP2, TFF1, XRCC3
Column: NIHMS1821833-supplement-Supplementary_Material.pdf-80-Gene
Caption: values < 0.05. Differentially expressed genes in MDA-231 and MCF7 cells are listed in **Supplementary Tables S1**

Genes (20): BBC3, BCL2L11, BRCA1, CCNB1, CCND1, CCNE1, CDC6, CDK1, E2F1, FOXM1, MCM4, MRPL28, PRKDC, RAD51, RRM1, SKP2, TCEAL1, TFF1, XBP1, XRCC3
Column: NIHMS1821833-supplement-Supplementary_Material.pdf-80-Antigen
Caption: values < 0.05. Differentially expressed genes in MDA-231 and MCF7 cells are listed in **Supplementary Tables S1**

Paper: PMC10313451 (part 2 of 2)
